Paper: PMC5415494
Gene lists read by software from the paper's tables and supplementary files (Rummagene). Names were converted to human gene symbols, whatever the organism studied; row order is not kept.

Column: main.nxml--Symbol
Caption: the The Cancer Genome Atlas (TCGA) [23]. We investigated mutational events in 10 cancers (**Table 1**)  Genomic annotation for driver genes employed, including Gene Ontology nomenclature and molecular pathwayCEBPADIS3DNMT3AKITKRASRAD21SUZ12U2AF1WT1FLT3IDH1IDH2NRASNPM1PHACTR1PTPN11PTPRTRUNX1TET2TP53ATRXSETD2TMEM189-UBE2V1CACNA1SCICCDC27CHEK2EGFRKRTAP1-5NF1NOTCH1PTENPIK3CAPIK3R1PLCG1STK19AKT1ARID1ACTCFGATA3SH3PXD2ACDH1ERBB2FOXA1ITPR1KMT2CMAP2K4MAP3K1NR1H2OR5P2TPRX1APCBRAFFBXW7SMAD4TBPARATXN1CACNA1BCTNNB1GRIA2IRF5KRT1LAMC3NEFHOPRD1PPM1EARAP3BAP1GPR32SRGAP3SSX3ACACABTRCFAM104AFAM151AHEBP1KLK1OVGP1PABPC1PBRM1VHLZNF175ATMCREBBPLRP1BSOS1DMDFLGKEAP1RYR2STK11SPTA1TNNUSH2AACACBANK1CDH11COL4A4COL6A6CYP4A11GRIN2BGNPATIL21RKAT6BMYH13MYH2NF2PLCH1KCNQ5SNTG1ZANPOLIEP300RGPD8CACNA1AGRIK3KRTAP4-11MSH3SPOPSYNE1FRG1BFAT4RGPD4SMARCA4MUC6OBSCNPCDHA3RHOATIAM1CHD4ESR1FGFR2FLNAFOXA2PRPF8PPP2R1A
Genes (136): CDH1, SRGAP3, TP53, PABPC1, VHL, PPP2R1A, ZNF175, IDH2, SUZ12, PHACTR1, AR, TNN, CIC, MYH13, FGFR2, SH3PXD2A, TIAM1, MSH3, BAP1, FOXA1, WT1, ACACA, KMT2C, CTCF, CACNA1A, NF2, USH2A, PRPF8, PTPN11, APC, WHR1, CYP4A11, HEBP1, OVGP1, PPM1E, ACACB, BRAF, KAT6B, PIK3R1, GRIA2, KRTAP1-5, RGPD8, NOTCH1, PTPRT, MYH2, PEDS1-UBE2V1, OR5P2, DNMT3A, CHD4, SYNE1, RYR2, AKT1, ATRX, FOXA2, CDC27, IL21R, FAT4, U2AF1, DMD, ERBB2, ANK1, SSX3, EGFR, FBXW7, KEAP1, FAM151A, CDH11, LAMC3, PCDHA3, BTRC, RHOA, CACNA1B, TPRX1, PTEN, GRIK3, SPTA1, COL6A6, ARID1A, KIT, DIS3, RAD21, ARAP3, SMAD4, ATXN1, KRT1, PBRM1, STK11, FLNA, MUC6, RUNX1, MAP2K4, RGPD4, CACNA1S, SPOP, PIK3CA, EP300, CTNNB1, SMARCA4, SETD2, GATA3, NF1, KLK1, ESR1, CEBPA, ATM, GRIN2B, SNTG1, NPM1, KCNQ5, OBSCN, POLI, NR1H2, COL4A4, PLCG1, KRAS, GPR32, IDH1, NRAS, ZAN, IRF5, NEFH, MAP3K1, VCF1, FLG, SOS1, TET2, KRTAP4-11, CREBBP, OPRD1, CHEK2, LRP1B, FLT3, PLCH1, GNPAT, TBP, ITPR1
